Paper: PMC7498599 (part 7 of 24)
Source: Rummagene, which extracts columns of genes from supplementary tables. Genes are given as human symbols even where the study used another organism, and not in the table's order.

Column: 41467_2020_18508_MOESM11_ESM.xlsx-2cell_KLF-Unnamed_3
Caption: they translocate into the nucleus at the early 1-cell stage in mice39 and the 4-to-**8**  Supplementary Data 8
Genes (1836): AADACL4, AAMP, AASDHPPT, ABCA5, ABCD4, ABCF1, ABHD11, ABHD17B, ABHD18, ABHD2, ABHD8, ABITRAM, ABRAXAS1, ACADSB, ACAP2, ACAT2, ACBD3, ACBD6, ACBD7, ACIN1, ACOT7, ACSL1, ACSS2, ACTL6A, ACTR1B, ACTR3, ACVR2A, ACYP2, ADAMTS17, ADGRA3, ADGRG6, ADISSP, ADK, ADNP2, ADPRM, ADRB2, ADSS2, AEBP2, AFF1, AFG1L, AFG2B, AGBL3, AGGF1, AGPAT5, AGRN, AHCYL2, AK6, AKAP1, AKAP11, AKIRIN1, AKR1B1, AKTIP, ALAD, ALDH16A1, ALDH1A2, ALDH2, ALDH9A1, ALG5, ALKBH6, AMACR, AMIGO2, AMMECR1L, AMPD2, ANKMY1, ANKRA2, ANKRD11, ANKRD13C, ANKRD27, ANKRD33, ANKRD50, ANP32B, ANTXR1, ANXA4, AP1AR, AP1B1, AP1S1, AP1S3, AP2A1, AP3D1, AP3M1, AP5M1, AP5S1, APBA1, APEH, APH1A, APH1B, API5, APIP, APLP2, APOO, ARF3, ARF6, ARG2, ARHGAP26, ARHGEF10, ARID4A, ARID4B, ARL17A, ARL17B, ARL4A, ARL6, ARL6IP6, ARMC5, ARMC9, ARSB, ARSK, ASAH1, ASB1, ASCC2, ASF1B, ASNS, ASPM, ASPRV1, ATAD1, ATAD2B, ATG10, ATG13, ATL3, ATOH7, ATOSA, ATP10D, ATP5F1C, ATP5MJ, ATP6AP2, ATP6V0D1, ATP6V1B2, ATP6V1E1, ATXN7, AVPI1, AZI2, B3GALT9, BABAM2, BAG2, BAG4, BAMBI, BAZ1B, BBLN, BBS10, BBS4, BCAS3, BCKDHA, BCL2L13, BCLAF1, BDNF, BEX3, BHLHE40, BICC1, BICDL1, BIRC6, BLMH, BLOC1S4, BLZF1, BMAL1, BMP6, BNIP3L, BORCS5, BPHL, BRAF, BRAT1, BRCA1, BRD7, BRIP1, BRPF1, BSDC1, BST1, BTBD10, BTF3L4, BUB1, BYSL, C10orf143, C10orf88, C11orf24, C11orf91, C14orf119, C1GALT1, C1QBP, C1QL1, C1QL2, C1orf50, C2CD3, C2orf81, C3orf80, C4orf36, C6orf120, C6orf132, C6orf62, C7orf25, C7orf57, C8orf33, C8orf34, C8orf44-SGK3, C9orf43, C9orf72, C9orf78, C9orf85, CA2, CA5B, CACNA1G, CACNA2D3, CACNG3, CACTIN, CADPS, CALCOCO2, CALCR, CAMK2A, CANX, CAP1, CAPRIN2, CAPZA2, CARMIL1, CARTPT, CASR, CAVIN2, CBFA2T2, CBLB, CBLN4, CBX5, CBX8, CCAR2, CCDC107, CCDC134, CCDC146, CCDC159, CCDC28A, CCDC32, CCDC34, CCDC61, CCDC63, CCDC71L, CCDC82, CCDC83, CCM2, CCN3, CCNA1, CCNA2, CCNE2, CCNG1, CCNH, CCNT2, CCNYL1, CCP110, CCSER2, CCT2, CD2AP, CD46, CD47, CD55, CD58, CDC14A, CDC14B, CDC14C, CDC20B, CDC23, CDC26, CDC37, CDC42SE2, CDC6, CDCA7L, CDCP1, CDIP1, CDK13, CDK5RAP3, CDK9, CDKL5, CDKN2AIP, CDNF, CDO1, CDPF1, CDS1, CDV3, CELF1, CELF6, CENPF, CENPN, CENPQ, CENPU, CEP126, CEP19, CEP55, CEP95, CEPT1, CETN2, CETN3, CFAP161, CFAP20, CFAP300, CFAP69, CFL1, CGRRF1, CHCHD4, CHD8, CHMP3, CHP1, CHPF, CHTOP, CHURC1-FNTB, CIB1, CIP2A, CITED4, CKAP2, CKS2, CLDN1, CLDN6, CLDND1, CLIP4, CLK4, CLOCK, CLP1, CLPX, CLSPN, CMC2, CMYA5, CNNM2, CNOT10, CNOT11, CNOT3, CNOT4, CNOT6, CNOT6L, CNOT7, CNPY1, CNTLN, CNTN3, CNTRL, CNTROB, COA1, COA4, COA5, COA7, COBLL1, COG2, COL4A3, COPG2, COPS8, COQ10B, COQ6, CORO1C, COX7A2, COX8A, CPD, CPEB4, CRBN, CREBRF, CREBZF, CRELD1, CROT, CRY1, CRYBG1, CSE1L, CSNK1G2, CSNK1G3, CTAGE1, CTAGE15, CTAGE4, CTAGE6, CTAGE8, CTAGE9, CTCFL, CTNNA1, CTR9, CTTNBP2NL, CTU2, CUL3, CWC15, CXorf49, CXorf49B, CXorf58, CYB5A, CYBRD1, CYLD, CYP20A1, CYP2U1, CYP46A1, CYP7B1, DACT1, DAPK3, DBF4, DBN1, DCAF1, DCAF11, DCAF15, DCAF17, DCAF4, DCAF4L2, DCAF7, DCAKD, DCBLD1, DCP2, DCUN1D4, DCUN1D5, DDHD2, DDOST, DDX5, DDX50, DEFB130A, DEFB130B, DENND1B, DEPTOR, DERA, DERL1, DESI1, DESI2, DEXI, DGKI, DHFR, DHFR2, DHRS11, DHX38, DIRAS2, DIS3, DIS3L, DISP1, DLC1, DLD, DMAC2, DMAC2L, DMC1, DMRTC2, DMTN, DMWD, DNAH9, DNAI4, DNAJB11, DNAJC10, DNAJC28, DNAJC3, DNAJC5, DNAJC6, DNAL4, DNM3, DOCK4, DOCK7, DOP1A, DORIP1, DPH3, DPM1, DRAM2, DRC3, DSC1, DSTN, DUOX1, DUOXA1, DUSP10, DUSP14, DUSP23, DUSP6, DYNC2I1, DYNLL1, DYNLT2B, DYNLT3, DYRK3, DZANK1, DZIP1L, E2F3, E2F8, EBAG9, EBF1, ECD, EDARADD, EDEM3, EDNRA, EEA1, EED, EEF1B2, EEF1E1, EFCAB11, EFNA5, EFNB2, EFR3B, EFS, EHBP1, EI24, EIF1AX, EIF2A, EIF2AK1, EIF2AK4, EIF3A, EIF3J, EIF3M, EIF4B, EIF4EBP1, EIF4EBP2, ELAVL1, ELF2, ELK3, ELMO2, ELOVL2, ELP1, EMC2, ENOPH1, EPB41, EPB41L5, EPC1, EPHA1, EPHA7, EPM2AIP1, ERC2, ERCC8, ERGIC2, ERI1, ERICH5, ERO1B, ERRFI1, ESF1, ESRRA, ETAA1, ETF1, ETFRF1, ETNK1, ETV1, ETV5, EVI5L, EXO5, EXOC1, EXOC5, EXOC6B, EXOG, EXOSC5, EXOSC8, EZHIP, F8, FABP12, FADS3, FAHD2A, FAM114A2, FAM117A, FAM135A, FAM149B1, FAM161B, FAM169A, FAM171B, FAM174A, FAM174C, FAM177A1, FAM184A, FAM185A, FAM204A, FAM20B, FAM241A, FAM3C, FAM89A, FANCB, FANCM, FANK1, FAR1, FASN, FAT1, FBXL12, FBXL2, FBXL20, FBXL4, FBXO15, FBXO25, FBXO28, FBXO30, FBXO31, FBXO32, FBXO34, FBXO43, FBXO45, FBXW11, FBXW2, FBXW5, FCHSD2, FER, FEZ1, FGF22, FGGY, FH, FHIP1A, FHIP1B, FHIP2A, FIGN, FIS1, FKBP15, FKBP3, FLVCR1, FLYWCH1, FMN2, FMR1NB, FN1, FNBP1L, FNIP1, FNTB, FOXB1, FOXD4, FOXD4L1, FOXD4L3, FOXD4L4, FOXD4L5, FOXD4L6, FOXO6, FOXRED1, FPGT, FRMD5, FSD1L, FSTL4, FTO, FUCA1, FUNDC2, FXR2, FYTTD1, FZD7, FZR1, G3BP1, GAK, GANAB, GAR1, GARIN1B, GART, GAS2L3, GATAD2A, GCA, GCLM, GCSH, GDAP1, GDPD5, GDPGP1, GEMIN5, GEN1, GGNBP2, GGPS1, GHRHR, GIGYF2, GIN1, GINM1, GKAP1, GLCE, GLIS1, GLMN, GLRX5, GLS2, GLTP, GMPR2, GMPS, GNG4, GNL2, GNPNAT1, GNPTAB, GNS, GOLGA5, GOLIM4, GON7, GOT1, GPATCH11, GPATCH2, GPR158, GPR173, GPRC5C, GPX4, GRAMD1B, GRB14, GRHL1, GRIA2, GRIK1, GRK6, GSS, GSTK1, GTF2A1, GTF2E2, GTPBP1, GTPBP6, H2AZ2, H3-3A, HACE1, HACL2, HADH, HAPSTR1, HARBI1, HBP1, HBS1L, HCCS, HDAC1, HDAC2, HDGFL1, HDIP1, HEATR5B, HECTD1, HENMT1, HERC2, HERPUD2, HEY2, HGH1, HIC1, HINT2, HLF, HLX, HMGB2, HMGCL, HMGCS1, HMOX2, HNRNPA0, HNRNPA1, HNRNPA3, HNRNPDL, HNRNPH3, HNRNPK, HNRNPL, HNRNPLL, HOOK1, HOOK2, HOXB13, HOXD8, HPCAL4, HPS3, HS2ST1, HS3ST3B1, HSD17B12, HSD17B14, HSF2, HSF2BP, HSPA1A, HSPA1B, HSPA1L, HSPA2, HSPA8, HSPE1-MOB4, HTATIP2, IBA57, ID1, IDH3A, IFT25, IFT38, IFT57, IGF1R, IGF2BP1, IKZF5, IL15, IL17RB, IL21R, IL36R, IL6ST, ILRUN, INA, ING1, ING3, INPP1, INSIG1, INSM2, INTS13, INTS14, INTS3, INTS6, IPO11, IPO5, IPO7, IQUB, IRAK2, IRX5, IRX6, ISCA1, ISG20L2, ITFG2, ITGAV, ITPRID2, IZUMO4, JAG1, JAKMIP2, JARID2, JKAMP, JMJD1C, JPT2, JRKL, JUN, KANSL1, KANSL1L, KANSL2, KAT6B, KATNBL1, KCMF1, KCNA6, KCNC3, KCNG3, KCNH5, KCNIP4, KCNK1, KCNK2, KCNK5, KCNMB3, KCNN2, KCNT2, KCTD21, KCTD6, KCTD8, KDF1, KDM5A, KGD4, KHDRBS2, KHSRP, KIAA1671, KICS2, KIDINS220, KIF18A, KIF18B, KIF20B, KIF2B, KIF5A, KIF5C, KIF6, KIFAP3, KIN, KIT, KLF16, KLHL12, KLHL2, KLHL23, KLHL42, KLHL8, KLRG2, KMT5A, KMT5C, KPNA2, KPNA3, KPNA5, KRTCAP3, L2HGDH, L3HYPDH, L3MBTL1, LANCL2, LAPTM4A, LCA5, LDAF1, LEMD3, LEO1, LGR4, LHFPL5, LIMK2, LINGO1, LIPA, LIPI, LIPT1, LMAN1, LMBR1L, LMBRD1, LMCD1, LNP1, LNX2, LPAR2, LRATD1, LRATD2, LRBA, LRFN2, LRIF1, LRP6, LRRC28, LRRC40, LRRC42, LRRIQ3, LSM1, LSM11, LTN1, LUC7L3, LY6G6D, LYAR, LYPD4, LZTFL1, MACO1, MACROD2, MAD1L1, MAD2L1, MAF1, MAFG, MAGI3, MAK, MAP2K1, MAP3K13, MAP3K21, MAP3K3, MAP3K7, MAP3K9, MAP6, MAPK6, MAPK8, MAPK9, MAPKAP1, MAPRE1, MAPRE2, MARCHF3, MARCHF6, MARCHF7, MAST3, MASTL, MAT2A, MBD1, MBD2, MCCC1, MCEE, MCL1, MCM6, MCPH1, MCTP2, MECR, MED1, MED13L, MED20, MED26, MED30, MEGF9, MEIOB, MEN1, MEPCE, MERTK, METAP2, METTL13, METTL14, METTL15, METTL22, METTL25B, METTL8, MEX3B, MFSD8, MGME1, MGST3, MIA2, MIB1, MICU3, MIER1, MIIP, MINDY2, MINDY3, MKLN1, MLLT11, MLYCD, MMAB, MME, MMS22L, MOB1A, MOB3B, MOB4, MOCS3, MOG, MON2, MORC3, MORN2, MOSMO, MOSPD1, MOSPD2, MOV10L1, MPHOSPH10, MPHOSPH6, MPHOSPH9, MPZL2, MROH1, MRPL13, MRPL34, MRPL39, MRPL41, MRPS17, MRPS21, MRPS24, MRPS26, MRPS6, MRPS9, MSANTD4, MSH6, MSRB1, MSTO1, MTA3, MTBP, MTFR1, MTFR1L, MTFR2, MTHFD2L, MTMR3, MTOR, MTPN, MTRES1, MTRF1L, MUL1, MUS81, MUTYH, MVK, MXD1, MYADM, MYBL1, MYH10, MYH9, MYLIP, MYO10, MYO1D, MYRIP, N4BP2L2, NAA35, NABP1, NABP2, NADK2, NAF1, NANOG, NANOGP8, NANP, NASP, NBEA, NBR1, NCAPG, NCBP1, NCBP3, NCDN, NCKAP1, NDUFA11, NDUFAF2, NDUFAF4, NDUFAF5, NDUFAF6, NDUFB2, NDUFC1, NDUFS1, NDUFS5, NDUFV3, NECAP1, NEDD8, NEK1, NEK2, NEK7, NEK9, NELFE, NEMP1, NEO1, NETO2, NFATC2IP, NFE2, NFS1, NFYA, NHLRC1, NHSL3, NIFK, NIPAL1, NIPBL, NKAP, NKIRAS1, NMBR, NME7, NOLC1, NOMO1, NOMO2, NOMO3, NOTCH2, NOVA1, NOVA2, NOX4, NOXRED1, NPAT, NPNT, NPTN, NQO2, NR0B1, NR6A1, NRBP1, NRDC, NRGN, NSDHL, NSMCE4A, NSUN6, NT5DC1, NTAQ1, NTNG1, NUAK2, NUCKS1, NUDC, NUDT15, NUDT16, NUDT3, NUFIP2, NUP107, NUP205, NUP43, NUP58, NUP98, NXT1, OARD1, OBI1, OCEL1, ODR4, OFD1, OGDH, OGG1, OLFML2B, OLIG1, ORC2, ORC4, ORC5, ORMDL1, ORMDL2, OSBP, OSBPL10, OSBPL11, OSBPL9, OSMR, OTUD1, OTULINL, OXCT1, P3H1, P4HA1, PAAF1, PACRG, PADI2, PAICS, PAIP1, PAIP2, PAIP2B, PAK1, PAK1IP1, PAK3, PANK2, PAPOLA, PAPOLG, PAPSS1, PAQR3, PARD6B, PARN, PAWR, PAX5, PBX3, PC, PCBP2, PCCA, PCDH9, PCF11, PCGF1, PCMT1, PCNA, PCNP, PCNT, PCNX2, PCSK2, PDCD10, PDCD6, PDE4A, PDHA1, PDHB, PDHX, PDIK1L, PDK3, PDLIM5, PDP1, PDS5A, PELI1, PELI2, PENK, PER1, PER3, PET117, PEX5, PGAM4, PGAP1, PGAP2, PGAP3, PGBD2, PGCKA1, PGM2, PGM3, PHC3, PHF21A, PHF6, PHKA2, PHLDA1, PHTF2, PHYH, PIAS2, PIBF1, PICALM, PIGB, PIGM, PIGN, PIH1D1, PIK3AP1, PIN1, PIP5K1C, PITPNB, PITX3, PIWIL4, PJVK, PKN2, PLEKHA1, PLEKHF2, PLEKHJ1, PLPP1, PM20D1, PM20D2, PMS1, PNMA1, PNPLA4, PNPLA7, POLA1, POLB, POLD1, POLD2, POLE3, POLI, POLR1D, POLR2D, POLR3E, POLR3F, POLR3H, POM121, POM121C, POMT2, POR, POU3F2, PPARD, PPAT, PPHLN1, PPIE, PPIP5K2, PPM1E, PPME1, PPP1R10, PPP1R16B, PPP1R3B, PPP2CA, PPP2R5A, PPRC1, PPTC7, PRAG1, PRDM7, PRDX6, PRELID1, PRKAA2, PRKACA, PRKCB, PRKDC, PRKRA, PRMT1, PROKR2, PRPF4, PRPF40A, PRPS1, PRPS2, PRR14L, PRSS48, PRTG, PSIP1, PSME3IP1, PSPH, PTAR1, PTBP1, PTER, PTGER2, PTGER4, PTGES3L, PTHLH, PTN, PTPN1, PTPN12, PTPN13, PTPRA, PUS7, PWWP2A, PXYLP1, PYGL, QRICH1, R3HDM1, RAB11FIP1, RAB11FIP5, RAB14, RAB1A, RAB22A, RAB24, RAB28, RAB2A, RAB33B, RAB3A, RAB3B, RAB3GAP2, RAB44, RAB5B, RAB6A, RAD17, RAD21L1, RAD51, RAET1G, RAET1L, RAF1, RALA, RALGAPA1, RALGPS1, RANBP10, RANGRF, RAP1B, RAP2C, RASEF, RBBP4, RBBP6, RBBP7, RBFA, RBIS, RBM14, RBM20, RBM26, RBM4, RBM42, RBMXL2, RBMXL3, RBPJ, RC3H1, RC3H2, RCOR1, RCSD1, RDM1, RECK, RECQL, REEP3, RELCH, REPS1, REST, REV1, RFC5, RFK, RFX2, RGMB, RGS2, RGS7BP, RGS9BP, RHBDF2, RHEB, RHOC, RHPN1, RICTOR, RILPL2, RIOK1, RIOK3, RNASEH2B, RNASET2, RNF103, RNF103-CHMP3, RNF13, RNF130, RNF139, RNF145, RNF213, RNF217, RNF41, ROMO1, RPAP2, RPGRIP1L, RPIA, RPL11, RPL15, RPS11, RPS6KA2, RPS6KA5, RPUSD4, RRM2, RRM2B, RRP1B, RSF1, RSPH3, RSPRY1, RSRC2, RSU1, RTN1, RTTN, RUBCN, RUFY3, RUMY1, RUMY2, RUMY3, RUMY4, RUNDC1, RUVBL1, RWDD2A, RWDD3, RYR1, SALL1, SAMD13, SAMM50, SAP130, SAP30L, SARAF, SATB2, SAXO6, SBDS, SBSPON, SCAF11, SCAI, SCAMP2, SCCPDH, SCIN, SCO1, SCYL2, SDF2L1, SEC14L1, SEC31A, SEC63, SEL1L, SELENOF, SEMA3C, SEMA3D, SEMA4G, SEMA6D, SENP6, SEPTIN10, SERINC3, SERPINE2, SERPINI1, SETD1A, SETD7, SETX, SF3A2, SFT2D3, SFXN2, SGK3, SGMS2, SGO1, SH3GLB1, SHARPIN, SIGMAR1, SIM1, SIMC1, SIRAL1, SIRT1, SKIC2, SLAIN2, SLC15A4, SLC16A7, SLC1A2, SLC24A2, SLC25A14, SLC25A16, SLC25A17, SLC25A2, SLC25A26, SLC25A28, SLC25A30, SLC25A4, SLC25A40, SLC25A46, SLC25A5, SLC26A4, SLC2A8, SLC30A4, SLC30A6, SLC31A1, SLC33A1, SLC35A3, SLC35C1, SLC35F3, SLC35F5, SLC36A4, SLC44A1, SLC60A2, SLC66A2, SLC7A14, SLC7A7, SLC9A7, SLCO3A1, SLMAP, SMARCC2, SMARCE1, SMC2, SMC6, SMG1, SMIM7, SMPD3, SMYD5, SNAI3, SND1, SNTB2, SNX3, SNX5, SNX7, SOAT1, SOCS7, SOD1, SON, SOS2, SOX12, SOX30, SOX4, SOX5, SP1, SP140, SP3, SP4, SPAG1, SPAG16, SPAG4, SPAG9, SPAST, SPATA13, SPATA17, SPATA24, SPATA2L, SPATA6, SPCS2, SPCS3, SPDL1, SPIDR, SPINT2, SPOPL, SPTB, SPTY2D1, SQLE, SRBD1, SREK1, SRFBP1, SRM, SRP14, SRPRA, SRR, SRRM2, SRSF1, SRSF11, SRSF12, SRSF4, SRSF5, SSBP2, SSH2, SSR1, ST13, ST3GAL5, STAC, STAM2, STAT3, STBD1, STIP1, STK36, STK38L, STK4, STOM, STRAP, STRBP, STRIP2, STT3B, STX11, STX17, STX6, STXBP3, STXBP5L, STYX, SUB1, SUN2, SUN5, SUOX, SUZ12, SVIP, SYAP1, SYBU, SYCE3, SYCP1, SYK, SYNJ1, SYNJ2, SYNRG, TADA1, TADA2B, TAF9, TARS3, TASOR, TATDN2, TBC1D10A, TBCA, TCAF1, TCEA1, TCEAL2, TCEAL4, TCF3, TCF7L1, TCP11L1, TDRD9, TECR, TENT4B, TENT5B, TERB2, TEX10, TEX19, TEX30, TEX9, TFB1M, TGFBR1, TGIF2, THAP1, THAP8, THBD, THNSL2, TIA1, TIAL1, TIFA, TIMM10, TIMM21, TIMM44, TIMMDC1, TINF2, TIPIN, TJP2, TM2D3, TMED7, TMED7-TICAM2, TMEFF2, TMEM131, TMEM161B, TMEM165, TMEM170B, TMEM175, TMEM184C, TMEM192, TMEM198, TMEM205, TMEM229A, TMEM237, TMEM263, TMEM38A, TMEM39B, TMEM40, TMEM41B, TMEM43, TMEM44, TMEM45A, TMEM45B, TMEM59, TMEM60, TMEM8B, TMEM9, TMEM9B, TMPO, TMTC2, TMUB2, TNFRSF12A, TNFRSF21, TNFSF10, TNKS, TNPO1, TNPO3, TNS3, TOB1, TOM1L1, TOM1L2, TOMM40, TOMM70, TOPAZ1, TOR1AIP1, TOR1B, TOX, TP53INP2, TPD52, TPGS2, TPRA1, TPRG1L, TRA2A, TRAF2, TRANK1, TRAPPC1, TRAPPC2B, TRAPPC4, TRAPPC5, TRHDE, TRIM15, TRIM24, TRIM35, TRIM37, TRIM41, TRIQK, TRMT61B, TRNT1, TRPC6, TSC22D1, TSHR, TSLIG1, TSN, TSPAN12, TSPAN13, TSPAN3, TSPAN33, TSPAN5, TSTD2, TTC14, TTC17, TTC19, TTC23, TTC27, TTC33, TTC39B, TTC9B, TTF2, TTK, TUBE1, TULP3, TUSC1, TUT4, TVP23C, TXNDC11, TXNDC12, TXNL4A, TXNL4B, TYMS, TYSND1, TYW1, TYW1B, UACA, UAP1, UBA2, UBA6, UBAP2, UBE2D3, UBE2E3, UBE2H, UBE2T, UBE2W, UBFD1, UBP1, UBR3, UBR7, UBTD2, UCP1, UGDH, UGP2, ULBP1, ULBP2, ULBP3, UNC13B, UNC50, UNC5D, UPF3B, URGCP, URI1, USO1, USP1, USP15, USP20, USP25, USP33, UTP14A, UTP14C, UTP15, UTP3, VAC14, VAMP4, VBP1, VCL, VDAC2, VDAC3, VKORC1L1, VMA21, VMAC, VPS13A, VPS13B, VPS13C, VPS18, VPS26A, VPS26C, VPS37A, VPS53, VPS54, VRK1, VSX2, VTA1, WBP1L, WBP2NL, WDFY2, WDR26, WDR36, WDR43, WDR44, WDR48, WDR53, WDR54, WDR59, WDR73, WDR89, WEE1, WFDC6, WIPF2, WIPI1, WTAP, WWTR1, XPC, XPNPEP3, XPR1, XRCC3, XRCC6, XRRA1, XTBD1, YAE1, YAF2, YAP1, YARS1, YEATS2, YME1L1, YPEL2, YTHDF3, YY2, ZBED8, ZBTB1, ZBTB25, ZBTB3, ZBTB45, ZBTB49, ZC3H15, ZC3H18, ZCCHC10, ZCCHC2, ZCCHC8, ZCCHC9, ZCRB1, ZCWPW1, ZDHHC13, ZDHHC17, ZDHHC9, ZFAND3, ZFAND5, ZFP57, ZFP91, ZFX, ZFY, ZFYVE16, ZFYVE21, ZHX1, ZHX3, ZKSCAN2, ZMPSTE24, ZMYM4, ZMYM5, ZNF132, ZNF174, ZNF24, ZNF277, ZNF292, ZNF322, ZNF436, ZNF438, ZNF471, ZNF574, ZNF622, ZNF706, ZNF746, ZNF768, ZNF800, ZNF835, ZNRF2, ZPBP, ZRANB2, ZSWIM2, ZSWIM3, ZSWIM7, ZUP1, ZYG11A, ZYG11B

Column: 41467_2020_18508_MOESM11_ESM.xlsx-4cell_CTCF-Unnamed_1
Caption: they translocate into the nucleus at the early 1-cell stage in mice39 and the 4-to-**8**  Supplementary Data 8
Genes (1199): AAAS, ABCA2, ABCA7, ABCC1, ABCC10, ABCC5, ABCF1, ABCF3, ABHD1, ABHD11, ABL1, ABR, ABRAXAS1, ACACA, ACACB, ACBD4, ACBD5, ACBD6, ACHE, ACP7, ACTG2, ACTR8, ADAM8, ADAMTS9, ADAP2, ADARB2, ADCK1, ADCY2, ADRA1A, ADRA1D, AGFG1, AGPAT3, AIFM3, AIMP2, AKAP12, AKTIP, ALAD, ALDH3A2, ALDH7A1, ALG3, ALG5, ALKAL2, ALKBH1, ALKBH7, ALOXE3, AMD1, AMDHD1, AMMECR1, AMOTL2, AMZ2, ANAPC13, ANKRD13B, ANKRD40, ANKRD46, ANKRD50, ANKRD52, AP4B1, AP4E1, AP4M1, APBA1, APBB2, APLP2, ARB2A, ARF1, ARF6, ARHGAP39, ARHGEF12, ARHGEF17, ARHGEF38, ARHGEF39, ARHGEF4, ARHGEF40, ARHGEF7, ARID1B, ARID4B, ARL2, ARL4A, ARNT, ARPC5, ARRDC1, ASB3, ASF1A, ASIC2, ATF3, ATG4D, ATL2, ATOSB, ATP5PF, ATP6V0D2, ATP6V1A, ATP8A2, ATXN1L, AURKAIP1, B3GALT4, B3GLCT, BANK1, BCAP31, BCKDK, BCL2L1, BCL6B, BCL7A, BCL7C, BCL9L, BCLAF3, BEND6, BEND7, BEST1, BEX2, BHMT2, BIRC6, BLVRB, BMP3, BMPER, BNIP1, BRF2, BZW1, C17orf100, C2CD4B, C8G, CA13, CA2, CACHD1, CACNB3, CAD, CADM1, CALB2, CALHM3, CALM2, CAMKMT, CAPZA2, CARM1, CARMIL2, CASP8, CASP9, CASZ1, CATSPERD, CAVIN3, CBL, CBLB, CBX5, CCDC126, CCDC142, CCDC167, CCDC182, CCDC59, CCDC63, CCDC71L, CCIN, CCL17, CCL24, CCT6A, CD244, CD2BP2, CD63, CDC37, CDC42, CDC42BPG, CDC42EP2, CDC42EP4, CDC42SE2, CDC6, CDC73, CDH6, CDK13, CDK14, CDK19, CDK2AP1, CDK6, CDKAL1, CDON, CDS1, CEACAM1, CEBPD, CELF3, CEMIP2, CEP63, CERKL, CFAP97D1, CHAC2, CHCHD7, CHD1L, CHID1, CHN2, CHODL, CHRM1, CHST2, CHSY3, CIB2, CIC, CLCN5, CLDN10, CLEC19A, CLINT1, CLSPN, CLTB, CMTM4, CNIH1, CNIH3, CNNM2, CNP, CNPPD1, COA7, COMMD1, COMT, COMTD1, COPB1, COPS7B, COQ10B, COX14, COX20, COX6A1, CPNE1, CPNE9, CPSF1, CPT1A, CRAT, CRISP2, CRTAC1, CRYBB2, CSK, CSNK1D, CSTF2T, CTCFL, CTF1, CTNNBL1, CTSD, CTTN, CUX1, CWC15, CYB5A, CYBC1, CYP1B1, CYP24A1, CYP7B1, CYRIA, DBF4, DCAF10, DCAF12, DCAF15, DCAF17, DCHS2, DCLK2, DCTD, DCTN1, DDAH2, DDX20, DDX59, DEFB123, DEGS1, DEGS2, DENND1C, DES, DHRS7B, DHX34, DIABLO, DIP2B, DIP2C, DIPK2A, DKK1, DKK2, DLEU7, DLK2, DMGDH, DMTN, DNAH11, DNAH2, DNAJB14, DNAJC16, DNASE2, DNM1, DNMT3B, DNPH1, DNTTIP2, DOP1A, DPH1, DPY19L1, DPY19L2, DPYSL3, DSEL, DTD1, DTNB, DTWD1, DUOX1, DUOXA1, DUS1L, DUSP10, DUSP3, DYNC1LI2, ECE2, ECHDC2, EEF1A1, EEF1AKMT3, EFHC1, EFNB1, EFNB2, EGLN1, EGR4, EID2, EIF2AK3, EIF2B2, EIF3F, ELAVL3, ELF2, ELK3, ELL, ELOVL2, ELOVL7, EMC6, ENAH, ENOPH1, EP300, EPC1, EPHA4, EPHB3, EPN2, EPO, EPRS1, ERLEC1, ERRFI1, ESM1, ESS2, EWSR1, EXOSC10, EXOSC8, EXT2, EZR, F2R, FABP5, FADS3, FAM107A, FAM124A, FAM135B, FAM149A, FAM20A, FAM20C, FAM219B, FAM229A, FAM241B, FAM78B, FAT4, FAXC, FBXL6, FBXO33, FBXO36, FBXO4, FBXO41, FBXW4, FBXW5, FDX1, FERMT3, FGF18, FGF20, FGFBP3, FHIP1A, FHOD1, FHOD3, FIG4, FIS1, FITM2, FKBP1A, FKBP2, FLAD1, FLVCR2, FMNL2, FNBP4, FOCAD, FOXE1, FOXG1, FOXO3, FOXRED1, FREM2, FRG1, FRS3, FSCN1, FSTL1, FUT4, FXN, FXR2, FXYD5, FZD5, FZD8, G3BP1, GABBR2, GABPA, GADD45B, GALNT9, GANAB, GAR1, GAREM2, GAS2, GBX2, GCNT3, GGH, GGPS1, GHR, GINS2, GINS4, GIT1, GKAP1, GLO1, GLRX2, GM2A, GMCL1, GMPS, GNA11, GOLGA2, GOLGA4, GOLGA5, GOLGA7B, GP1BB, GPBP1, GPHN, GPR155, GPR37, GRAMD1C, GREM1, GRIA4, GRK4, GRK5, GSG1L, GSTM1, GSTM3, GTF2I, GUCY1A1, GUCY2D, GUSB, H3-3B, HAUS7, HCRTR2, HEATR5A, HEMK1, HGH1, HHIP, HIC1, HIF3A, HIGD1C, HIGD2A, HINT3, HMCN1, HMGA1, HNRNPA1, HNRNPDL, HNRNPH1, HNRNPLL, HOXA1, HOXA5, HOXB5, HOXB9, HOXC10, HPCA, HPCAL1, HPF1, HPS3, HPS6, HS3ST2, HS6ST3, HTT, HYI, IFFO2, IGF1R, IGF2BP1, IGF2BP2, IKZF1, IL12B, INO80, INSIG1, INSRR, INTS10, IRS2, ISOC1, ITGAV, ITGB5, ITPK1, ITPRIPL2, JADE1, JADE3, JAK1, JAM2, KATNBL1, KAZN, KBTBD4, KCNA3, KCNA4, KCNC1, KCNH1, KCNIP3, KCNK13, KCNMB3, KCNQ3, KCTD15, KCTD5, KCTD8, KDM6B, KDM7A, KDR, KGD4, KHSRP, KIF16B, KIF20B, KITLG, KLC3, KLF14, KLF16, KLF4, KLHL10, KLHL12, KLHL29, KLHL40, KMT5C, KNL1, LAMC1, LAMC3, LARP1, LAT2, LATS1, LCORL, LEMD3, LETMD1, LGI4, LIFR, LIMD1, LIMK2, LINGO1, LINGO3, LIPA, LLGL2, LMF2, LONP1, LOXHD1, LPAR3, LPIN2, LPIN3, LRATD1, LRP1, LRRC10B, LRRC14B, LRRC55, LRRC59, LRWD1, LSG1, LTBP4, LUC7L, LY6G5C, LY6G6C, LY75, LYPD1, LYRM4, LZIC, LZTR1, MADCAM1, MAEA, MAGEB4, MAIP1, MAP1A, MAP2K2, MAP3K21, MAPK8, MAPK8IP3, MARCHF4, MARCKSL1, MARK3, MARK4, MAST3, MAT2B, MATCAP1, MB, MBP, MCEE, MCF2L2, MCFD2, MCM10, MCM7, MDM2, MED15, MED31, MED4, MED6, MEGF10, MEI1, MEIOB, MEIS2, MESP2, METTL25, METTL8, MEX3B, MICAL1, MICAL2, MICU3, MIEN1, MIF, MLXIP, MMAA, MOCS2, MOGS, MPHOSPH10, MPP7, MPST, MPZL3, MREG, MROH1, MRPL12, MRPL17, MRPL23, MRPL38, MRPL50, MRPS16, MRPS24, MSANTD3, MSRB3, MTMR7, MTRES1, MUC1, MUTYH, MXD1, MYO1D, MYO5A, MYO5B, MYOCD, MZF1, N4BP2L2, NAA11, NAA20, NAA50, NAB1, NAMPT, NARS1, NBEAL1, NCAPD3, NCAPG, NCAPH2, NCOA2, NCOR1, NDRG4, NDUFA6, NDUFB2, NDUFB4, NDUFB7, NDUFS3, NECAB3, NECTIN2, NEFM, NEGR1, NEIL2, NEK8, NELFA, NEMF, NEO1, NETO1, NEUROG1, NFATC1, NFATC2, NFIB, NFKB1, NFKB2, NFU1, NHEJ1, NHSL1, NHSL3, NID1, NIPBL, NIPSNAP2, NISCH, NMNAT1, NOC3L, NOG, NOL12, NOP14, NPC1, NPLOC4, NPPB, NPR2, NPTX2, NPY, NR2F2, NR6A1, NRP1, NRXN3, NSFL1C, NSG1, NSUN3, NT5C3B, NTRK1, NUCKS1, NUP160, NWD2, NXNL2, NYAP1, OCRL, ODR4, OGDH, OR51B4, OSBPL6, OTX1, P2RX4, P4HA2, P4HB, PABPC4, PABPC4L, PAG1, PAPOLG, PAPSS1, PCBP2, PCBP3, PCED1A, PCGF3, PCIF1, PCNP, PCP4, PCSK7, PCTP, PDCD4, PDCL, PDE2A, PDE4A, PDE5A, PDHA1, PDIA4, PDS5B, PERM1, PEX26, PFDN4, PFKFB2, PFKFB3, PFKFB4, PFKM, PGAP2, PGM1, PGR, PHC3, PHF1, PHGDH, PHKG1, PHLPP1, PI4KB, PIAS3, PIGC, PIGL, PIGO, PIK3R5, PILRA, PKP4, PLAG1, PLCD3, PLEKHG4, PLEKHH3, PLK2, PLK3, PLLP, PLPP5, PLPPR5, PLSCR3, PLXDC2, PLXNB2, PLXNB3, PM20D1, PMS2, PNMA8A, PNPLA6, POLR3B, POP7, POR, POU4F2, PPIB, PPOX, PPP1R3B, PPP1R9A, PPP2R1A, PPP3R1, PPP4R3B, PPTC7, PRAM1, PRDM1, PRELID3A, PREP, PREPL, PRIM2, PRKAB1, PRKAG2, PRKCA, PRKD1, PRMT9, PRPF18, PRR14, PRR7, PRRG3, PRRX1, PRRX2, PSMA7, PSMB11, PSMB9, PSMD13, PSMD2, PSMD6, PTBP3, PTCH1, PTGR3, PTH2R, PTPA, PTPRN2, PUS7, PWWP2A, PYGO1, QPCTL, RAB1B, RAB26, RAB27A, RAB2B, RAB31, RAB33B, RAB3A, RAB3IP, RAB40B, RAB4A, RABGGTA, RACK1, RAD18, RAD52, RALB, RALGAPA1, RAMP2, RANBP9, RAPGEF2, RAPGEFL1, RASEF, RASGEF1C, RASL12, RASSF9, RBBP6, RBM12, RBM15B, RBM7, RBPJL, RCAN1, RCC1, RCN1, RDM1, REEP3, REEP5, RELB, RELL1, REPIN1, RETREG2, REV1, REX1BD, REXO4, RFC4, RFFL, RFX5, RGS16, RHBDD3, RHEB, RHOBTB1, RHOC, RHOF, RHOV, RHPN1, RIC8B, RILPL2, RIMS4, RIOX2, RIPK4, RMDN2, RNF135, RNF139, RNF14, RNF152, RNF214, RNF215, RNF217, RNF39, ROR2, RP9, RPIA, RPL11, RPL36, RPL36A, RPL39, RPP14, RPP25, RPRD1B, RPS4X, RPS5, RPS9, RRAGC, RRP1, RRP15, RSAD1, RSBN1L, RUFY4, S100B, SAAL1, SAFB2, SAMD14, SAMD4A, SAMD4B, SAP25, SAP30L, SASH1, SBF2, SBNO2, SCAF11, SCAP, SCARA5, SCIN, SDHB, SEC22C, SEC31B, SELENOO, SELL, SEMA6D, SENP1, SEPTIN10, SERTAD4, SESN3, SETD3, SETX, SEZ6, SFRP4, SGSM2, SH3BGRL3, SH3GL1, SH3GLB1, SHC2, SHCBP1L, SIRT3, SIRT6, SIX5, SLC11A2, SLC12A2, SLC12A9, SLC15A3, SLC1A2, SLC1A6, SLC22A3, SLC22A5, SLC25A13, SLC25A31, SLC25A33, SLC25A36, SLC25A38, SLC25A40, SLC25A41, SLC25A5, SLC2A11, SLC2A4, SLC30A1, SLC35B2, SLC35E4, SLC35H1, SLC36A1, SLC36A4, SLC39A14, SLC39A7, SLC41A2, SLC4A7, SLC52A2, SLC5A5, SLC6A5, SLC7A7, SLC9A5, SLIRP, SLIT2, SLITRK1, SMAGP, SMARCC2, SMC4, SMG7, SMG8, SMIM32, SNAPC4, SNCB, SNRPD2, SNX19, SNX25, SNX30, SNX8, SOCS1, SOCS2, SOS1, SOX30, SP1, SP2, SPATA2, SPATA2L, SPIN1, SPMAP2L, SPOCD1, SPOCK1, SPP1, SPRED1, SPRY1, SPRYD7, SPSB4, SPTBN4, SRCIN1, SRGAP1, SRPRA, SRPX, SRSF11, SRSF9, SS18L1, SSH2, ST3GAL1, ST8SIA5, STAG2, STK10, STK24, STK39, STMN4, STN1, STOX1, STOX2, STXBP3, SUCLG2, SUFU, SULF2, SV2C, SYBU, SYNM, SYPL2, SYT7, TACC1, TAF1B, TAMM41, TAP1, TARBP1, TARDBP, TARP, TARS3, TAX1BP3, TBC1D2, TBC1D24, TBC1D25, TBC1D30, TBCB, TBR1, TBX3, TCAF1, TCAF2, TCL1A, TDRD9, TEKT5, TFAP2A, TFDP2, TFEB, THAP12, THBD, THBS1, TIGD3, TIMM17A, TIMM22, TIPARP, TLCD1, TMCC2, TMED4, TMEFF2, TMEM132C, TMEM14A, TMEM165, TMEM170A, TMEM179B, TMEM185B, TMEM215, TMEM231, TMEM270, TMEM45B, TMEM92, TMPO, TMPRSS12, TMTC2, TNFRSF21, TNNC1, TNNT3, TNPO1, TOM1L1, TOMM6, TOR1AIP2, TOX4, TP53BP2, TPBG, TPD52, TPD52L2, TPPP3, TPRG1L, TRABD2B, TRADD, TRAP1, TRAPPC14, TRAPPC5, TRIM28, TRIM34, TRIM36, TRIM52, TRIP11, TRIQK, TRMO, TRMT44, TRPC4AP, TSC22D2, TSC22D3, TSFM, TSPAN12, TSSK3, TTC34, TUFM, TUSC1, TUT4, TXNDC9, TYK2, TYW5, UACA, UBA3, UBASH3B, UBE2G1, UBE2K, UBE2V2, UBR3, UGDH, ULK1, UNC13B, UNC5C, UNC5CL, UPB1, UPK1A, UQCRC1, USB1, USP27X, USP4, UVSSA, VAMP8, VAV3, VCAN, VIPR1, VPS16, VPS26B, VPS37D, VPS4A, VSTM2L, VWA3B, WBP4, WDFY2, WDR1, WDR18, WDR7, WDR73, WDR81, WDR82, WDR83, WDR83OS, WDR87, WHRN, WLS, WNT11, WNT7B, WWC1, WWOX, XKRX, XYLB, YARS1, YARS2, YOD1, YWHAQ, YY1, ZBP1, ZBTB11, ZBTB39, ZBTB46, ZC3H10, ZC3H14, ZDHHC14, ZDHHC9, ZFP28, ZFX, ZGLP1, ZIC2, ZNF182, ZNF212, ZNF3, ZNF304, ZNF335, ZNF341, ZNF367, ZNF397, ZNF438, ZNF503, ZNF521, ZNF532, ZNF582, ZNF593, ZNF667, ZNF687, ZNF706, ZNF746, ZNHIT1, ZNHIT2, ZNRF2, ZPBP, ZPR1, ZSWIM6
